Source: Rummagene, which extracts columns of genes from supplementary tables. Genes are given as human symbols even where the study used another organism, and not in the table's order.

Genes (5): CALR, DKK1, LTA, MCAT, CFI
Column: smad031_supplementary_data.pdf-335-HR

Paper: PMC11361789
